Gene lists read by software from the paper's tables and supplementary files (Rummagene). Names were converted to human gene symbols, whatever the organism studied; row order is not kept.

Genes (164): COL8A1, VASH1, APOLD1, AMOTL1, FOXC1, HIF3A, PIK3CG, VAV2, AMOTL2, MMP2, VEGFC, BMP4, NRCAM, NPR3, CCDC134, MMP19, ECSCR, ACKR3, DAB2IP, HIF1A, ROBO4, ID1, SRPX2, PDCD10, ZC3H12A, GJA5, ACVRL1, MYH9, TYMP, PRKD2, ARHGAP22, ITGB1BP1, ANGPT1, COL15A1, JAM3, PLCD3, SLC31A1, UNC5B, PKNOX1, TNFSF12, HOXA7, PTPRJ, PDCD6, LEPR, SOX17, ADGRA2, KLF5, EFNA1, FZD5, EPHA2, EDNRA, CAV1, SERPINE1, ZNF304, CYP1B1, COL18A1, EPAS1, VPS4B, ENG, TGFBI, TAL1, SAT1, EIF2AK3, SOX18, FZD4, APLNR, CALCRL, THY1, ADGRG1, NINJ1, CCBE1, WARS1, HOXB3, NUS1, GREM1, MMP14, NRP1, CXCL8, MCAM, NRXN3, THSD7A, COL8A2, S1PR1, THBS1, CALD1, VAV3, RAMP2, EMC10, PTGS2, UBP1, EMCN, TIE1, FLT1, MYDGF, STAB2, HSPG2, HOXA3, TEK, AIMP1, COL4A1, EFNB2, ERAP1, AMOT, FLNA, NRP2, FGF18, EPHB4, CD47, PXDN, ITGA5, RHOB, TNFRSF12A, EPHB2, ACTG1, PIK3CA, PRKD1, RHOJ, ESM1, TGFA, TMEM100, RASIP1, APLN, COL4A2, RSPO3, ADAM15, PTK2, WASF2, FAP, SHB, KDR, ITGAV, ANPEP, SHC1, CEACAM1, ANGPTL4, EGFL7, MAPK14, PLXND1, APOD, ANXA2, TGFBR1, HEY1, ELK3, NOS3, RNF213, ARHGAP24, MEOX2, MINAR1, ADM2, NUCLEOLIN, TBX1, PDGFA, HMOX1, SEMA4A, PARVA, FLT4, SRPK2, JAG1, POFUT1, CCL2, VEGFA, PRKCA, MFGE8, SIRT1
Column: mmc6.xlsx-Supplemental_Table_4_-_DEG-HMVE-Unnamed_0

Paper: PMC12268554
